Gene lists read by software from the paper's tables and supplementary files (Rummagene). Names were converted to human gene symbols, whatever the organism studied; row order is not kept.

Genes (29): AURKA, AURKB, BIRC5, CCNB2, CDC20, CDC25A, CDKN3, CENPE, CENPM, CKS2, DLGAP5, E2F8, HELLS, KIF18B, KIF4A, MCM2, MELK, MKI67, MYBL2, ORC6, PAICS, PLK4, POLA2, SPC24, SPC25, TACC3, TOP2A, UBE2S, UBE2T
Column: fimmu-16-1612667.nxml-Table_1-Gene

Genes (200): AK2, ANP32E, ASF1A, ASF1B, ATAD2, AURKA, AURKB, BARD1, BIRC5, BRCA1, BRCA2, BRMS1L, BUB1B, CBX5, CCNB2, CCNE1, CCP110, CDC20, CDC25A, CDC25B, CDCA3, CDCA8, CDK1, CDK4, CDKN1A, CDKN1B, CDKN2A, CDKN2C, CDKN3, CENPE, CENPM, CHEK1, CHEK2, CIT, CKS1B, CKS2, CNOT9, CSE1L, CTCF, CTPS1, DCK, DCLRE1B, DCTPP1, DDX39A, DEK, DEPDC1, DIAPH3, DLGAP5, DNMT1, DONSON, DSCC1, DUT, E2F8, EED, EIF2S1, ESPL1, EXOSC8, EZH2, FASTKD4, GINS1, GINS3, GINS4, GSPT1, H2AX, H2AZ1, HELLS, HMGA1, HMGB2, HMGB3, HMMR, HNRNPD, HUS1, ILF3, ING3, IPO7, JPT1, KIF18B, KIF22, KIF2C, KIF4A, KPNA2, LBR, LIG1, LMNB1, LUC7L3, LYAR, MAD2L1, MCM2, MCM3, MCM4, MCM5, MCM6, MCM7, MELK, MKI67, MLH1, MMS22L, MRE11, MSH2, MTHFD2, MXD3, MYBL2, MYC, NAA38, NAP1L1, NASP, NBN, NCAPD2, NME1, NOLC1, NOP56, NUDT21, NUP107, NUP153, NUP205, ORC2, ORC6, PA2G4, PAICS, PAN2, PCNA, PDS5B, PHF5A, PLK1, PLK4, PMS2, PNN, POLA2, POLD1, POLD2, POLD3, POLE, POLE4, POP7, PPM1D, PPP1R8, PRDX4, PRIM2, PRKDC, PRPS1, PSIP1, PSMC3IP, PTTG1, RACGAP1, RAD1, RAD21, RAD50, RAD51AP1, RAD51C, RAN, RANBP1, RBBP7, RFC1, RFC2, RFC3, RNASEH2A, RPA1, RPA2, RPA3, RRM2, SHMT1, SLBP, SMC1A, SMC3, SMC4, SMC6, SNRPB, SPAG5, SPC24, SPC25, SRSF1, SRSF2, SSRP1, STAG1, STMN1, SUV39H1, SYNCRIP, TACC3, TCF19, TFRC, TIMELESS, TIPIN, TK1, TMPO, TOP2A, TP53, TRA2B, TRIP13, TUBB, TUBG1, UBE2S, UBE2T, UBR7, UNG, USP1, WDR90, WEE1, XPO1, XRCC6, ZW10
Column: Table1.xlsx-Table_S1-Table_S1_E2F-related_geneset

Genes (609): ABCA12, ABCC4, ABTB3, ADAMTS17, ADAMTS19, ADAMTS20, ADGRB1, AEN, AGXT, AHCY, ALAS2, ALDH1A2, ALOX12B, ALOXE3, ALX1, ALYREF, ANKRD18B, ANO3, ARHGAP11A, ARHGAP11B, ARSG, ART5, ASCL1, ASF1B, ASPDH, ASPM, ASS1, ATP12A, ATP6V1B1, AURKA, AURKB, BARX1, BDKRB1, BEND4, BIRC5, BLM, BMP7, BRCA1, BRIP1, BTBD17, BUB1, BUB1B, C14orf39, C1GALT1C1L, C4orf46, C5orf46, CALB2, CALCB, CALN1, CATSPERD, CBLN1, CCDC144A, CCDC169, CCDC33, CCKBR, CCNA2, CCNB1, CCNB2, CDC20, CDC25A, CDC25C, CDC45, CDCA2, CDCA4, CDCA5, CDCA7, CDCA7L, CDK1, CDKN3, CDT1, CECR2, CENPA, CENPE, CENPF, CENPH, CENPI, CENPM, CENPN, CENPU, CEP152, CEP55, CES3, CFAP144, CFAP92, CFC1, CFC1B, CFHR4, CHAF1A, CHAT, CHEK1, CHRDL1, CKS2, CLMP, CLPSL2, CLUL1, CMBL, COL25A1, COL26A1, COMP, CPEB1, CPLX3, CPNE7, CRABP1, CRB1, CRISP2, CRYBA2, CRYBG2, CRYGD, CRYM, CSMD3, CTCFL, CWH43, CYP1A1, DCTPP1, DDIAS, DDN, DDR2, DDX1, DEPDC1B, DHFR, DLGAP5, DLL3, DLX5, DLX6, DNAH14, DNAH3, DNAJC5G, DSCAM, DSCC1, DTL, DUSP4, DYDC2, E2F1, E2F3, E2F8, EEF1AKMT4, EFS, ELFN2, ELMOD1, ERCC6L, ERVFRD-1, ERVMER34-1, ESCO2, ESPL1, ESYT3, ETV4, EVPLL, EXO1, FADS6, FAM111B, FAM43B, FANCB, FBL, FBP2, FBXO43, FCGR3A, FEN1, FERD3L, FERMT1, FEV, FGF10, FGF19, FGF3, FGF5, FHIP1A, FIBCD1, FLNC, FNDC7, FOXI3, FOXJ1, FOXM1, FZD9, GABBR2, GABRA3, GABRA5, GAD1, GAGE12C, GAGE12D, GAGE12E, GAGE12G, GAL, GALNT14, GALR3, GATA4, GINS1, GINS2, GLDC, GLP1R, GLRA2, GLRA3, GMDS, GMPS, GNGT1, GPR26, GPR50, GPR6, GPR78, GRIP2, GSC, GSG1L, GSTO2, GTSE1, GTSF1, H1-2, H1-3, H1-4, H1-5, H2AB1, H2AB2, H2AB3, H2AC11, H2AC12, H2AC13, H2AC14, H2AC17, H2AC21, H2AC7, H2AC8, H2BC11, H2BC13, H2BC14, H2BC17, H2BC7, H2BC8, H3C10, H3C12, H3C2, H3C3, H3C4, H3C7, H4C3, H4C4, H4C9, HAPLN4, HASPIN, HBA1, HBA2, HBB, HBD, HELLS, HIF3A, HJURP, HK2, HMGB2, HMGB3, HMX2, HMX3, HOXD10, HOXD11, HOXD13, HOXD9, HPDL, HRH3, HS3ST2, HSPA6, HTR6, IGFL2, IGSF9, INHBC, INHBE, IRGM, ISLR2, JPH1, KCNA4, KCNF1, KCNG3, KCNH7, KCNJ11, KCNJ6, KCNS1, KCNS2, KCNT1, KCTD8, KIF11, KIF14, KIF15, KIF18A, KIF18B, KIF20A, KIF23, KIF4A, KIF4B, KIF6, KIFC1, KIRREL2, KLF1, KLF15, KLK2, KLK4, KLRG2, KNL1, LCN15, LDHAL6A, LECT2, LGR5, LGSN, LHFPL3, LHX8, LIX1, LMO3, LOC100533997, LRBA, LRR1, LRRN1, LRRN4, LRTM3, LY6E, LY6H, MAD2L1, MAGEA10, MAGEA11, MAGEA4, MAGEA9, MAGEA9B, MAGEC1, MAGEC2, MAJIN, MAL2, MARCHF11, MARCO, MATN4, MCM10, MCM2, MELK, MESP1, MIS18A, MKI67, MKRN3, MMD2, MMP10, MND1, MNX1, MPST, MPV17L, MRPL11, MT1G, MUC15, MYBL2, MYCN, MYOD1, MYOZ3, NAA11, NANOS2, NBAS, NCAN, NCAPG, NCAPH, NCR3LG1, NDC80, NEIL3, NEK2, NEUROD1, NGEF, NHLH2, NKAIN4, NKPD1, NKX6-2, NME1, NME1-NME2, NME2, NMU, NOS1, NPFFR2, NPM1, NPPB, NPPC, NPW, NSUN7, NTS, NTSR1, NUF2, NUSAP1, NWD2, NXF2, NXF2B, NXPH2, NXT2, ODC1, OPRD1, OR1J1, OR1Q1, OR2B6, OR4M2, OR4N4, ORC6, OTX2, PAGE2B, PAGE5, PAICS, PAQR9, PARPBP, PAX1, PBK, PCDH8, PCLAF, PCOLCE2, PENK, PHF21B, PHGDH, PIMREG, PITX1, PLA2G2A, PLEKHG4B, PLIN5, PLK1, PLK4, PMCH, PNLDC1, PNPLA5, POLA2, POLE2, POLQ, POTEG, POTEH, POTEM, PPBP, PPP1R14B, PPP1R27, PPY, PRAME, PRDM8, PRDX4, PRLHR, PROK2, PRR11, PRR18, PRRG3, PRRX2, PSAT1, PTGIS, PTH2R, PTPN5, PTTG1, PTTG2, PYCR1, QPRT, RAB33A, RAD51, RAD51AP1, RASL10B, RASSF10, RBFOX3, RBM11, RBM20, RBP4, RCOR2, RET, RFLNA, RHBG, RHCG, RIBC2, RIPOR3, RIPPLY3, RLN2, RMI2, RNASEH2A, RNF150, RPL18A, RPL22L1, RPL36, RPL38, RPL39, RPS11, RPS13, RPS15A, RPS16, RPS2, RPS21, RPS3A, RPS7, RRM2, RSPO2, RSPO4, RUMY1, RUMY2, RUMY4, RUVBL1, SAAL1, SACK1D, SACK1E, SAPCD2, SCRT2, SELENOV, SGCZ, SGO1, SH3GL3, SHC3, SHISA3, SIX2, SIX4, SKA1, SKA3, SLC16A1, SLC18A3, SLC1A5, SLC1A6, SLC22A15, SLC22A16, SLC25A5, SLC27A2, SLC29A2, SLC30A3, SLC38A5, SLC6A11, SLC6A18, SLC6A19, SLC6A3, SLCO1A2, SLCO4A1, SLCO5A1, SLITRK4, SMIM32, SMPDL3B, SNTG1, SPC24, SPC25, SPINK5, SPMIP9, SPRED3, SPZ1, SSR4, SSX2, SSX2B, SSX3, SSX4, SSX4B, ST6GAL2, STAC2, STEAP2, STK33, STPG1, STRA6, SUSD5, SUV39H2, SYT14, SYT16, TAC1, TACC3, TAFA5, TBX4, TCEAL2, TCEAL6, TCF15, TEKT4, TERT, TEX19, TFAP2D, TICRR, TK1, TKTL2, TLL2, TMA16, TMEM100, TMEM158, TMPRSS15, TMSB15A, TNFRSF10B, TOP2A, TPX2, TRDN, TRIM54, TRIM59, TRIM71, TRIM72, TRIP13, TROAP, TRPM5, TSPEAR, TUBA3C, TWIST1, TYMS, UBE2C, UBE2S, UBE2T, UBL4B, UCMA, UGT3A2, UGT8, UHRF1, USH1G, USP44, VAX2, VGF, VRK1, VSTM2B, WDR62, WDR72, WDR93, WFDC2, XAGE1A, XAGE1B, XDH, XKR5, XRCC2, ZBED6, ZIC2, ZIC5, ZNF257, ZNF280A, ZNF385B, ZNF492, ZNF556, ZNF560, ZNF648, ZNF695, ZNF729, ZNF732, ZNF90, ZYG11A
Column: Table1.xlsx-Table_S3-Table_S3_Up-DEGs_in_HR-NB

Genes (43): ASF1B, AURKA, AURKB, BIRC5, BRCA1, BUB1B, CCNB2, CDC20, CDC25A, CDKN3, CENPE, CENPM, CHEK1, CKS2, DCTPP1, DLGAP5, DSCC1, E2F8, ESPL1, GINS1, HELLS, KIF18B, KIF4A, MAD2L1, MCM2, MELK, MKI67, MYBL2, NME1, ORC6, PAICS, PLK1, PLK4, POLA2, PTTG1, RNASEH2A, SPC24, SPC25, TACC3, TK1, TOP2A, UBE2S, UBE2T
Column: Table1.xlsx-Table_S4-Table_S4_Veen_genes

Paper: PMC12209246
